Paper: PMC12508035
Source: Rummagene, which extracts columns of genes from supplementary tables. Genes are given as human symbols even where the study used another organism, and not in the table's order.

Column: 41598_2025_Article_19150.nxml-Table_1-Cities_in_Thoothukudi; 41598_2025_Article_19150.nxml-Table_4-City_Code; 41598_2025_Article_19150.nxml-Table_6-Smart_cities
Genes (6): C4A C2 C5 C7 C3 C6
